Paper: PMC12472472
Gene lists read by software from the paper's tables and supplementary files (Rummagene). Names were converted to human gene symbols, whatever the organism studied; row order is not kept.

Column: molecules-30-03734.nxml-Table_5-Code
Genes (6): MT-ND1, MT-ND2, MT-ND3, MT-ND4, MT-ND5, MT-ND6
